Paper: PMC8159011
Source: Rummagene, which extracts columns of genes from supplementary tables. Genes are given as human symbols even where the study used another organism, and not in the table's order.

Column: pone.0252223.s007.csv--country
Caption: the model-outputted t-statistic and degrees of freedom. Data used for analyses is available in **S1 Data**  (CSV)  Click here for additional data file
Genes (13): SUPT20H, C5, BBS9, C7, C6, NUCLEOLIN, C3, TBL1XR1, C2, C12orf57, C9, PLAC8, C4A
